Paper: PMC5429826 (part 1 of 2)
Source: Rummagene, which extracts columns of genes from supplementary tables. Genes are given as human symbols even where the study used another organism, and not in the table's order.

Column: 41598_2017_1005_MOESM2_ESM.xlsx-Agilent-Gene
Caption: of CCS scores is skewed to the right when plotted as a histogram (Figure **S2**)  Table S2
Genes (1999): A1BG, A3GALT2, AANAT, AARD, ABCB10, ABCF1, ABHD14A, ABHD16A, ABHD16B, ABHD17C, ABI3, ABTB3, ACAP3, ACOT1, ACP4, ACTL10, ADAM33, ADAM8, ADAMTS8, ADAMTSL2, ADAMTSL5, ADAP1, ADARB2, ADAT3, ADCK5, ADGRA1, ADGRA2, ADGRB1, ADI1, ADIRF, ADM2, ADM5, ADO, ADRA1B, ADRA1D, ADRA2A, ADRA2C, ADRB1, ADRB3, ADSS1, AGAP2, AGBL4, AGPAT1, AGRN, AGXT, AIF1, AIF1L, AIRE, AJM1, AJUBA, AKIRIN1, AKIRIN2, AKT1S1, ALDH16A1, ALDH3B1, ALKAL1, ALKAL2, ALKBH6, ALKBH7, ALX3, ALX4, ALYREF, AMH, AMN, ANGPTL6, ANGPTL8, ANKK1, ANKLE1, ANKRD13B, ANKRD2, ANKRD24, ANKRD54, ANKRD9, ANO8, ANTKMT, AP1S1, AP2A1, AP2A2, AP5B1, AP5Z1, APBA3, APC2, APCDD1L, APOBR, APOE, APOLD1, APOM, APRT, ARHGAP22, ARHGAP27, ARHGAP45, ARHGEF18, ARID3A, ARL10, ARL15, ARL6IP4, ARPC5L, ARRDC2, ARRDC4, ARSA, ARTN, ASB13, ASB16, ASB18, ASCL1, ASCL2, ASCL4, ASIP, ASPG, ATAD3A, ATAT1, ATF5, ATF6B, ATG16L2, ATG4B, ATG9B, ATOH7, ATOH8, ATP13A1, ATP5F1D, ATP5ME, ATP6V0E2, ATP6V1G1, ATP6V1G2, ATPAF1, ATRAID, AUH, AVEN, AVP, B3GALT6, B3GAT2, B3GNT6, B3GNT9, B4GALNT4, BAALC, BABAM1, BAD, BAG6, BAHCC1, BAIAP2L2, BARX1, BASP1, BATF3, BBC3, BBLN, BCAS4, BCL11B, BCL2L10, BCL2L12, BCL3, BEGAIN, BEST2, BEST4, BFSP1, BHLHA15, BHLHE22, BHLHE23, BHLHE41, BICDL1, BICDL2, BICRA, BIK, BLOC1S3, BLOC1S4, BNIP3, BOD1, BOK, BOP1, BORCS6, BORCS7, BORCS8-MEF2B, BRD2, BRI3, BRI3BP, BRSK2, BTBD17, BTF3, BTG2, C10orf67, C10orf95, C14orf180, C16orf54, C16orf82, C17orf100, C19orf25, C19orf33, C1QBP, C1QC, C1QL1, C1QL2, C1QL3, C1QL4, C1QTNF12, C1QTNF4, C1QTNF5, C1QTNF8, C1orf115, C1orf122, C1orf35, C1orf53, C2, C20orf144, C21orf58, C22orf39, C2CD4A, C2CD4B, C4orf46, C6orf15, C6orf47, C8G, C8orf82, C9orf40, C9orf50, CABLES1, CABP1, CABP2, CACFD1, CACNA1A, CACNA1H, CACNA1I, CACNG6, CACNG8, CACTIN, CALHM6, CALY, CAMK2N1, CAMSAP3, CAPN12, CAPN15, CAPNS1, CARD14, CARMIL2, CARNS1, CASKIN1, CATSPERZ, CBFA2T3, CBLN3, CBX6, CBY2, CCDC102A, CCDC117, CCDC124, CCDC136, CCDC137, CCDC159, CCDC17, CCDC183, CCDC3, CCDC39, CCDC61, CCDC71L, CCDC85B, CCDC88B, CCHCR1, CCM2L, CCN2, CCNI2, CCNK, CCNO, CCNP, CCR10, CCSAP, CD320, CD6, CD7, CD8A, CD8B, CDC34, CDC42EP5, CDC50B, CDH22, CDHR4, CDIP1, CDK13, CDK2AP2, CDK5R2, CDKN1C, CDKN2D, CDR2L, CDSN, CDV3, CDX1, CDX2, CEACAM16, CEBPB, CEBPD, CEL, CELF3, CELF6, CENPA, CENPV, CEP170B, CERS1, CFAP410, CFB, CFC1B, CFD, CGAS, CHCHD10, CHDH, CHERP, CHGA, CHMP6, CHST13, CHST14, CHST2, CHST3, CHTF18, CIDEC, CIMAP1B, CIMAP1D, CIMIP6, CITED4, CKB, CLASRP, CLCN7, CLDN11, CLDN19, CLDN23, CLDN5, CLEC11A, CLEC14A, CLIC1, CLIC3, CLIC6, CLK3, CLMB, CLPP, CLPSL2, CMPK2, CMTM3, CMTM4, CMTM7, CNFN, CNIH1, CNIH3, CNNM1, CNNM3, CNRIP1, COA8, COL11A2, COL18A1, COL20A1, COL23A1, COL26A1, COL8A2, COL9A2, COL9A3, COLGALT1, COMMD3, COMTD1, COPE, COQ2, COTL1, COX18, COX5A, COX5B, COX6A2, COX6B2, COXFA4L2, CPEB3, CPLX2, CPNE7, CRACDL, CRACR2B, CRAMP1, CRB2, CREB3L1, CREG1, CREG2, CRH, CRIP2, CRLS1, CROCC, CRPPA, CSDC2, CSNK2B, CST3, CST6, CSTB, CTBP1, CTDP1, CTF1, CTNNBIP1, CTU1, CTXN1, CXCL14, CXCL2, CXCL3, CYBA, CYP21A2, CYP26C1, CYP2U1, CYP2W1, CYS1, DACT3, DAP, DAPK3, DBNDD2, DBP, DBX1, DBX2, DCAF10, DCXR, DDA1, DDAH2, DDR1, DDX39B, DDX51, DEF6, DENND11, DENND6B, DENR, DERA, DERL3, DES, DGKQ, DGKZ, DHH, DHX16, DIPK1B, DLEU7, DLGAP2, DLL3, DLX2, DLX6, DMRT2, DMRTA2, DMRTB1, DNAAF2, DNAAF3, DNAAF5, DNAJB6, DNAJC25, DNAJC25-GNG10, DNAL1, DNAL4, DNASE1L2, DND1, DNLZ, DNPH1, DOHH, DOK2, DOK7, DRD4, DUSP1, DUSP15, DUSP2, DUSP23, DUSP28, DUSP3, DUSP7, DUSP8, DUT, DYNLT4, DYRK1B, E2F1, EBPL, ECEL1, ECHDC3, ECI1, ECSCR, EEF1A2, EFHD1, EFHD2, EGFL7, EGFL8, EGLN1, EGR4, EHBP1L1, EHMT2, EID2, EIF3B, EIF4EBP1, EIF4EBP3, EMC10, EME2, EMID1, EMILIN1, EMX1, EMX2, EN1, EN2, ENDOG, ENDOV, ENTREP3, EOMES, EPHA10, EPM2A, EPN1, EPOR, EPS8L1, EPS8L2, ESPN, ESPNL, ETNK2, ETV2, EVA1B, EVI5L, EVPLL, EVX1, EVX2, EXD3, EXOC3L2, EXOC3L4, EXOSC6, F2RL3, FA2H, FAAP100, FADS3, FAM110A, FAM110C, FAM110D, FAM131C, FAM133B, FAM162B, FAM163B, FAM167B, FAM174B, FAM181B, FAM20C, FAM241A, FAM32A, FAM43A, FAM43B, FAM89A, FAM89B, FAM8A1, FASN, FBLN2, FBRS, FBXL15, FBXL16, FBXL19, FBXL8, FBXO17, FBXO2, FBXO27, FBXO31, FBXO41, FBXO45, FBXW4, FBXW5, FCHO2, FCMR, FDX1, FEM1A, FEV, FEZ2, FFAR1, FGF11, FGF19, FGF2, FGF20, FGF22, FGF3, FGF4, FGF8, FGFBP3, FGFR3, FGFRL1, FHIP2B, FIBCD1, FIGLA, FIGNL2, FIZ1, FJX1, FKBP1A, FKRP, FLYWCH1, FNBP1L, FOXA1, FOXA2, FOXB2, FOXC1, FOXC2, FOXD2, FOXD3, FOXE1, FOXE3, FOXF1, FOXF2, FOXH1, FOXJ1, FOXK1, FOXL1, FOXL2, FOXO1, FOXQ1, FRAT1, FRAT2, FREY1, FRMD8, FRRS1L, FSCN2, FSTL3, FTCD, FUOM, FUT4, FUT7, FUZ, FXN, FXYD2, FXYD6-FXYD2, FYRD1, FZD8, FZR1, GABARAPL1, GABBR1, GADD45G, GADD45GIP1, GAL3ST2, GAL3ST3, GALK1, GALNT12, GALR3, GAMT, GAS1, GAS2L1, GAS6, GATA4, GATA5, GATA6, GATAD1, GBX1, GCSH, GDF1, GDF6, GDF7, GFER, GFI1, GFRA2, GFRA4, GGN, GGT6, GHDC, GID4, GIPC3, GJA3, GJC2, GJD3, GJD4, GLI4, GLIS2, GLRX5, GLTPD2, GNA12, GNAL, GNG10, GNG7, GNL1, GNMT, GOLGA6L10, GOLGA6L4, GOLGA6L6, GOLGA6L9, GP1BB, GP9, GPANK1, GPC2, GPHB5, GPIHBP1, GPR135, GPR150, GPR153, GPR157, GPR20, GPR25, GPR27, GPR62, GPR68, GPR88, GPSM1, GPSM3, GPT, GPX4, GRAMD1B, GRIFIN, GRIN2C, GRIN2D, GRIN3B, GRIP2, GRM6, GRP, GSC, GSC2, GSG1L, GSK3A, GSX1, GSX2, GTF2H4, GTF3A, GUCA2A, GUCY2D, GZMM, H1-10, H1-8, HABP4, HACD1, HACD2, HAGHL, HAND2, HAPLN2, HAPLN4, HAPSTR1, HAS1, HBM, HBQ1, HBZ, HCFC1R1, HCN4, HCRT, HDAC7, HDDC3, HDGFL1, HDGFL2, HELZ2, HEPACAM, HES2, HES3, HES4, HES5, HES6, HES7, HEXIM2, HEY1, HEYL, HGH1, HHEX, HHIPL1, HIC1, HIGD1C, HINT3, HIP1R, HLA-A, HLA-B, HLA-C, HLA-DMA, HLA-DMB, HLA-DOA, HLA-DOB, HLA-DPB1, HLA-DQA2, HLA-DQB2, HLA-DRA, HLA-E, HLA-F, HLA-G, HMG20B, HMGA2, HMHB1, HMX3, HOMER3, HOXA10, HOXA11, HOXA13, HOXA4, HOXB7, HOXB9, HOXC12, HOXC13, HOXD1, HOXD11, HOXD8, HOXD9, HRH3, HRK, HS3ST3A1, HS3ST6, HSBP1, HSD11B1L, HSD11B2, HSD17B8, HSF1, HSPA12B, HSPB1, HSPB6, HSPBP1, HTRA1, HTRA4, HYI, IBA57, ICMT, ID1, ID4, IDUA, IER2, IER3, IER5, IER5L, IFI30, IFI6, IFITM5, IFRD2, IGFALS, IGFBP1, IGFBP2, IGFBP3, IGFBP4, IGFBP5, IGFBP6, IGFBP7, IGFBPL1, IGLL1, IGLON5, IL11, IL17D, IL17RA, IL17RE, IL18, IL4I1, ILDR2, IMP4, INA, INAVA, INF2, INHBB, INO80E, INPP5E, INPP5J, INS, INS-IGF2, INSL3, INSM1, INSM2, INTS1, IQCJ-SCHIP1, IQSEC3, IRF2BP2, IRF2BPL, IRF7, IRS2, IRX1, IRX2, IRX3, IRX4, IRX5, ISCA1, ISCA2, ISYNA1, ITPKA, IVL, JAG2, JMJD8, JOSD2, JPH2, JPH3, JPH4, JRK, JSRP1, JUNB, JUND, KANK3, KASH5, KAZN, KBTBD11, KBTBD13, KCNC3, KCNG2, KCNH2, KCNJ14, KCNJ9, KCNK12, KCNK13, KCNK15, KCNK3, KCNK4, KCNN1, KCNQ1, KCNQ2, KCNS1, KCTD12, KCTD15, KCTD17, KHDRBS1, KHSRP, KIAA2013, KIF19, KIF26A, KIF26B, KIFC2, KIRREL3, KISS1, KISS1R, KLC3, KLF1, KLF13, KLF14, KLF16, KLF2, KLF4, KLHDC7B, KLHL21, KLHL30, KLHL35, KLK10, KLK14, KLRG2, KMT2B, KMT5C, KNCN, KNDC1, KPTN, KRABD3, KREMEN2, KRTAP2-1, KRTAP2-2, KRTAP2-3, KRTAP2-4, KRTAP9-6, KRTAP9-7, LACTB, LAMTOR1, LARGE2, LCNL1, LEFTY1, LEMD2, LEMD3, LENG9, LFNG, LGI4, LHX3, LHX5, LHX6, LIAT1, LIME1, LIMS2, LIN37, LIN7B, LINGO3, LIX1L, LKAAEAR1, LMF2, LMNB1, LMNTD2, LMO2, LMOD2, LMTK1, LMTK3, LONRF1, LONRF2, LOXL1, LPAR5, LRFN1, LRFN4, LRP11, LRP3, LRRC14B, LRRC24, LRRC26, LRRC45, LRRC47, LRRC58, LRRC71, LRRC75A, LRRN4, LRWD1, LSM11, LSM12, LSM2, LSM4, LSM7, LST1, LTA, LTB, LTB4R, LTBP3, LTBP4, LTC4S, LY6G6F, LY6H, LYL1, LYPD2, LYRM4, LYSMD2, LZTS3, MACROD1, MADCAM1, MAF, MAFA, MAFF, MAFG, MAFK, MAL2, MAMSTR, MANF, MAP1LC3A, MAP1S, MAP2K2, MAP3K10, MAP4K5, MAP6, MAP6D1, MAP7D1, MAPK11, MAPK12, MAPK4, MAPK8IP1, MAPK8IP2, MARCHF11, MARCHF9, MARCKS, MARVELD3, MAS1L, MAST3, MATCAP1, MBD2, MBD3L4, MBD3L5, MBLAC1, MBLAC2, MBOAT7, MCCD1, MCRIP2, MCUR1, MDFIC, MED19, MEF2B, MEGF11, MEGF6, MEGF8, MESP1, MESP2, METRN, METRNL, METTL24, METTL26, MEX3A, MEX3D, MFAP2, MFSD12, MIB2, MICA, MICALL1, MICALL2, MICB, MICOS10-NBL1, MICOS13, MIDN, MIEN1, MIF, MIMS2, MINK1, MIXL1, MKNK2, MLN, MLNR, MLX, MLXIPL, MLYCD, MMP15, MMP17, MMP21, MMP23B, MMP24, MMP25, MMP28, MMP9, MN1, MNT, MNX1, MOBP, MOG, MORN1, MPC2, MPIG6B, MPLKIP, MPND, MPST, MPV17L, MPV17L2, MRGBP, MRGPRE, MRGPRF, MRI1, MROH1, MROH5, MROH6, MROH8, MRPL34, MRPL48, MRPS24, MRPS26, MRPS34, MSANTD1, MSH5, MSX1, MSX2, MTARC1, MTCH1, MTSS2, MTX1, MUCL3, MVD, MXD4, MXRA7, MXRA8, MYBPC2, MYBPC3, MYCBP, MYCL, MYCN, MYH14, MYO7A, MYO9B, MYPOP, MZB1, MZF1, MZT2A, MZT2B, NACC1, NACC2, NAGPA, NAGS, NANOS1, NAPRT, NAT14, NATD1, NCCRP1, NCLN, NCOR2, NCR3, NDFIP2, NDRG1, NDUFA11, NDUFAF8, NDUFB10, NDUFB7, NDUFC1, NDUFS7, NECAB1, NECAB3, NEFH, NELFA, NENF, NEU1, NEURL1, NEURL3, NEUROD2, NFATC2IP, NFE2L3, NFKBIE, NFKBIL1, NGB, NHERF1, NHERF2, NHLH2, NKAIN1, NKAIN4, NKD2, NKPD1, NKX2-1, NKX2-3, NKX2-4, NKX2-8, NKX3-2, NKX6-1, NKX6-2, NKX6-3, NLGN2, NLRP6, NME3, NMU, NOC4L, NOL7, NOP53, NOTCH3, NOTCH4, NOTUM, NOVA2, NOXA1, NOXO1, NPAS1, NPB, NPDC1, NPEPL1, NPFFR1, NPPC, NPR1, NPRL3, NPTX2, NPTXR, NPW, NR2E3, NR2F6, NRBP2, NRG2, NRGN, NRIP3, NRL, NRM, NRTN, NRXN2, NSMCE4A, NSMF, NT5C, NTF4, NTN1, NTN3, NTN5, NTSR2, NUDT16L1, NUDT18, NUDT19, NUDT4, NUMBL, NUS1, NXN, NXNL1, NXPH4, NYAP1, OAZ1, OAZ2, OBSCN, OBSL1, OGFR, OLIG1, OLIG2, ONECUT3, OPLAH, OR11A1, OR2B3, OR2J3, OR2W1, OSCAR, OSTM1, OTP, OTUD7A, OVCA2, OVOL2, OVOL3, OXT, P2RX6, P3H3, P3H4, PABPN1, PABPN1L, PAEP, PAGR1, PAK4, PALM, PANK2, PANX2, PARD6G, PARVA, PAWR, PAX1, PAXX, PBX2, PCBD2, PCDH8, PCGF2, PCGF6, PCNX3, PCP2, PCSK4, PCSK6, PCSK9, PCTP, PDCD7, PDE4C, PDF, PDGFA, PDLIM2, PDLIM7, PDX1, PDXP, PEAK3, PEBP1, PEG10, PELP1, PET100, PEX11G, PF4, PFDN1, PFDN6, PFN2, PFN3, PGAM5, PGAP3, PGBDF, PGLS, PGP, PGRMC2, PHETA1, PHLDA1, PHLDA2, PHLDB3, PHOSPHO1, PHOX2A, PIANP, PIERCE2, PIF1, PIGH, PIGN, PIK3IP1, PIK3R2, PIM3, PIN1, PIP5KL1, PITHD1, PITX3, PKD1, PKMYT1, PKP3, PLAC9, PLBD2, PLCD3, PLCH2, PLD4, PLD6, PLEKHF1, PLEKHH3, PLEKHJ1, PLEKHM2, PLEKHN1, PLIN1, PLIN5, PLPP5, PLPPR3, PLSCR3, PLXND1, PM20D2, PMAIP1, PMEPA1, PNKP, PNPLA2, PNRC1, PODNL1, POLD1, POLE4, POLR1H, POLR2F, POLRMT, POMC, POR, POU3F1, POU3F2, POU3F3, POU4F1, POU5F1, POU5F1B, PPFIA4, PPIF, PPM1F, PPM1N, PPP1R10, PPP1R11, PPP1R12C, PPP1R13L, PPP1R14A, PPP1R16A, PPP1R18, PPP1R1C, PPP1R27, PPP1R35, PPP1R3D, PPP1R9B, PPT2, PPTC7, PPY, PRDM12, PRDM13, PRDM8, PRELID3A, PRIMA1, PRLH, PRM3, PRODH, PROK2, PROSER2, PROSER3, PRPF39, PRR12, PRR15, PRR18, PRR22, PRR3, PRR35, PRR7, PRRC2A, PRRG2, PRRT1, PRRT3, PRRX2, PRSS21, PRSS27, PRSS33, PRSS36, PRSS57, PRTN3, PRXL2B, PRXL2C, PSCA, PSMB8, PSMB9, PSMD8, PSORS1C2, PSPN, PSTPIP1, PTCRA, PTF1A, PTGDR2, PTGER1, PTGES, PTGES2, PTGIR, PTH2, PTPMT1, PTPRCAP, PTRH1, PTX3, PUSL1, PVRIG, PWWP2A, PWWP2B, PXDC1, PXMP2, PXN, PYURF, RAB11FIP3, RAB11FIP4, RAB26, RAB31, RAB34, RAB3IL1, RABL6, RADIL, RAPSN, RARRES1, RARRES2, RASAL3, RASIP1, RASL10A, RASSF1, RASSF10, RASSF5, RASSF7, RAVER1, RAX, RAX2, RBAK-RBAKDN, RBBP8NL, RBM38, RBM42, RBMXL2, RCAN1, RCC1L, RCCD1, RCN1, RCN3, RCOR1, RCOR2, RDH10, RDH14, RECQL4, REEP6, REM2, REX1BD, REXO1, RFLNB, RFNG, RFX1, RFXAP, RGCC, RGL2, RGS11, RGS9BP, RHBDD3, RHOD, RHOF, RHPN1, RILP, RILPL1, RILPL2, RIMBP3, RIMBP3B, RIMBP3C, RIMS1, RIN1, RING1, RIOX1, RIPPLY2, RMI2, RNF126, RNF135, RNF151, RNF166, RNF207, RNF208, RNF215, RNF39, RNF44, RNFT2, RNPC3, RNPEP, ROGDI, RPL13A, RPL36, RPL41, RPLP1, RPP21, RPP25, RPRML, RPS15, RPS18, RPS6KA4, RRAD, RRP1, RSPO4, RTL1, RUFY4, RUNDC1, RUNDC3A, RUNX1, RUNX3, RUSF1, RXRB, RYK, S1PR3, S1PR5, SAC3D1, SACK1E, SACK1F, SACK1H, SALL3, SAMD1, SAMD11, SAMD5, SAP30, SAPCD1, SAPCD2, SARM1, SBK1, SBK2, SBNO2, SCAF1, SCAMP4, SCAND1, SCARA5, SCARF1, SCARF2, SCGB3A1, SCHIP1, SCNN1D, SCRIB, SCRT1, SCRT2, SCT, SCX, SDF2L1, SDHAF1, SEC61B, SELENOH, SELENOM, SELENOO, SELENOT, SELENOV, SELL, SEMA3B, SEMA6B, SEMA6C, SEPHS2, SEPTIN7, SETD6, SETMAR, SF3A2, SFPQ, SFT2D3, SFTA2, SGPP1, SH2B2, SH2B3, SH2D4B, SH3BP1, SH3GLB2, SHANK1, SHANK3, SHB, SHC2, SHFL, SHH, SHISA2, SHOX2, SHROOM1, SIGIRR, SIGLEC15, SIGMAR1, SIK1, SIM2, SIPA1, SIRT6, SIRT7, SIT1, SIX5, SKI, SKIC2, SKOR1, SLAIN2, SLBP, SLC10A4, SLC15A3, SLC15A4, SLC16A11, SLC16A8, SLC19A1, SLC1A5, SLC22A17, SLC25A1, SLC25A22, SLC25A29, SLC25A46, SLC26A1, SLC2A13, SLC2A4RG, SLC2A6, SLC2A8, SLC30A10, SLC33A2, SLC35D3, SLC39A4, SLC43A2, SLC44A4, SLC46A1, SLC51B, SLC67A1, SLC75A1, SLC8A2, SLC9A3, SLX9, SMAD6, SMAD7, SMIM12, SMO, SNAP91, SNED1, SNORC, SNRNP70, SNTB2, SNX18, SNX22, SOBP, SOCS1, SOCS3, SOCS7, SOD3, SOHLH1, SORCS2, SOWAHA, SOWAHB, SOWAHC, SOX1, SOX11, SOX12, SOX15, SOX17, SOX18, SOX21, SOX4, SOX8, SP5, SP8, SPC24, SPCS1, SPEG, SPIB, SPINK2, SPIRE2, SPOCK2, SPON1, SPON2, SPPL2B, SPR, SPRED3, SPRN, SPSB4, SPTBN4, SPTBN5, SRCIN1, SREBF1, SRF, SRRM3, SRSF8, SRXN1, SSBP3, SSBP4, SSC4D, SSPN, STAP2, STH, STK11, STK32C, STK35, STPG3, STRA8, STUB1, STUM, STX5, SULT4A1, SURF2, SYDE1, SYN2, SYNGR3, SYNPO, SYT5, SYTL1, TADA2B, TAF10, TAF4, TAFA5, TAMALIN, TAP1, TAP2, TAPBP, TAPT1, TBC1D10B, TBC1D10C, TBC1D12, TBCB, TBKBP1, TBR1, TBX1, TBX2, TBX21, TBX3, TBXA2R, TCERG1L, TCF15, TCF19, TCF23, TCF3, TCF7, TCFL5, TCIRG1, TECPR1, TEDC1, TEKTL1, TEPSIN, TERF2IP, TERT, TESC, TFAP2E, TFR2, TGFB1, TH, THAP7, THAP8, THBD, THEM6, TIGD5, TIMM29, TIPE1, TLNRD1, TLX1, TLX2, TLX3, TM7SF2, TMC6, TMED1, TMED4, TMEM101, TMEM102, TMEM120A, TMEM121, TMEM121B, TMEM129, TMEM134, TMEM141, TMEM151A, TMEM158, TMEM160, TMEM163, TMEM165, TMEM170B, TMEM178A, TMEM179, TMEM200B, TMEM200C, TMEM223, TMEM231, TMEM245, TMEM250, TMEM259, TMEM42, TMEM44, TMEM52, TMEM54, TMEM65, TMEM80, TMEM86B, TMPRSS5, TMUB1, TNF, TNFAIP2, TNFRSF13C, TNFRSF18, TNFRSF4, TNFSF12, TNFSF12-TNFSF13, TNFSF9, TNK1, TNRC18, TNXB, TOMM40, TOP6BL, TOR2A, TOR4A, TP53INP2, TP53RK, TPGS1, TPM1, TPM4, TPRG1L, TPRN, TPRX1, TPSG1, TRADD, TRAPPC14, TRAPPC5, TRDN, TREH, TRIB1, TRIL, TRIM10, TRIM11, TRIM15, TRIM26, TRIM27, TRIM39, TRIM39-RPP21, TRIM4, TRIM40, TRIM47, TRIM50, TRIM58, TRIM65, TRIM67, TRIM7, TRIM72, TRIR, TRNP1, TRPM5, TSC22D4, TSEN15, TSEN54, TSLIG3B, TSLIG3C, TSPAN10, TSPAN19, TSPAN32, TSPO, TSPYL4, TSR3, TTBK1, TTC22, TTC36, TTC9, TTC9B, TTLL10, TTLL11, TTPA, TTYH1, TTYH3, TUBB, TUSC1, TUSC2, TWIST1, TYMP, TYSND1, UBALD2, UBD, UBE2W, UCN, UCN2, ULK3, UNC119, UNC119B, UNC13A, UNC93B1, UNCX, UNKL, UPF3A, UPK3B, UQCRFS1, URAD, URGCP-MRPS24, USF2, USP17L10, USP17L8, USP42, USP43, UTF1, UTS2R, VARS1, VARS2, VASH1, VASN, VASP, VAX2, VCF1, VEGFA, VEGFB, VGF, VGLL2, VHL, VMAC, VPS37C, VPS37D, VPS51, VPS9D1, VSIG8, VSTM2L, VSX1, VSX2, VWA1, VWA5B2, VWA7, VWC2, WASHC1, WDR18, WDR86, WEE1, WFDC1, WFIKKN1, WHAMM, WIPF3, WNK2, WNT1, WNT11, WNT6, WRNIP1, WT1, WTIP, XBP1, XKR5, XKR7, XKR8, XRCC3, XXYLT1, YBX2, YDJC, YJEFN3, YRDC, ZAR1, ZBED3, ZBTB10, ZBTB12, ZBTB7A, ZC3H12D, ZC3HAV1L, ZCCHC24, ZCCHC3, ZDHHC1, ZDHHC12, ZDHHC20, ZDHHC22, ZDHHC24, ZFP36L2, ZFPM1, ZFR2, ZIC2, ZIC5, ZNF219, ZNF282, ZNF311, ZNF358, ZNF367, ZNF385A, ZNF414, ZNF428, ZNF444, ZNF467, ZNF497, ZNF503, ZNF511, ZNF517, ZNF524, ZNF534, ZNF575, ZNF579, ZNF580, ZNF593, ZNF598, ZNF628, ZNF653, ZNF672, ZNF696, ZNF697, ZNF703, ZNF747, ZNF771, ZNF775, ZNF784, ZNF787, ZNHIT2, ZNRF1, ZNRF2, ZSCAN10, ZXDC

Column: 41598_2017_1005_MOESM2_ESM.xlsx-NimbleGen-Gene
Caption: of CCS scores is skewed to the right when plotted as a histogram (Figure **S2**)  Table S2
Genes (1799): A3GALT2, AANAT, AARD, ABCB10, ABCF1, ABHD15, ABHD16A, ABHD16B, ABHD17A, ABHD17C, ABTB3, ACAP3, ACOT1, ACOT2, ACTL10, ACTR5, ADAD2, ADAM33, ADAMTS7, ADARB2, ADAT3, ADCYAP1, ADGRA1, ADGRA2, ADGRB1, ADI1, ADM2, ADO, ADRA1B, ADRA1D, ADRA2A, ADRA2C, ADRB1, AEBP2, AFG2B, AGAP2, AGER, AGMAT, AGPAT2, AGRN, AHDC1, AIF1, AJAP1, AJM1, AJUBA, AKIRIN1, AKIRIN2, AKT1S1, ALDH5A1, ALG2, ALKAL1, ALKAL2, ALKBH4, ALKBH6, ALKBH7, ALX3, ALX4, ALYREF, AMER2, AMH, AMN, ANGPTL4, ANGPTL6, ANKLE1, ANKRD24, ANKRD33B, ANKRD54, ANKRD60, ANKRD65, ANKRD9, ANO8, ANTKMT, AP5B1, APC2, APCDD1L, APOE, APOLD1, APRT, ARHGAP23, ARHGAP27, ARHGAP33, ARHGAP45, ARHGDIG, ARHGEF17, ARHGEF33, ARID3A, ARID3C, ARL6IP4, ARRDC2, ARTN, ASB16, ASB18, ASCL1, ASCL2, ASCL4, ASIP, ASPNAT, ATAT1, ATF6B, ATG4D, ATG9B, ATOH7, ATOH8, ATP5F1D, ATP5ME, ATP6V0E2, ATP6V1G2, ATPAF1, AVEN, AVP, B3GALT4, B3GALT6, B3GAT2, B3GNT6, B3GNT9, B4GALNT4, BAALC, BACC1, BAG6, BAHCC1, BAIAP2L2, BARX1, BASP1, BATF2, BATF3, BBC3, BCAS4, BCL11B, BCL2L10, BCL3, BEAN1, BEGAIN, BEND4, BHLHA15, BHLHA9, BHLHE22, BHLHE23, BHLHE41, BICDL2, BICRA, BLOC1S3, BLOC1S4, BMP6, BMP8A, BMP8B, BNIP2, BNIP3, BOD1, BOK, BOP1, BORCS6, BORCS8-MEF2B, BRD2, BRI3, BRI3BP, BRSK1, BSPRY, BTBD1, BTBD17, BTBD2, C10orf95, C11orf91, C12orf75, C14orf180, C15orf61, C16orf54, C16orf90, C17orf100, C19orf25, C1QBP, C1QL1, C1QL2, C1QL3, C1QL4, C1QTNF12, C1QTNF4, C1QTNF5, C1QTNF8, C1orf115, C1orf122, C1orf226, C1orf50, C2, C20orf144, C22orf39, C2CD2, C2CD4A, C2CD4B, C2CD4C, C2CD4D, C2orf69, C2orf72, C3orf80, C4B, C4B_2, C6orf120, C6orf132, C6orf136, C6orf15, C8orf82, C9orf40, C9orf50, CAAP1, CABLES1, CABLES2, CABP1, CABP4, CACNA1H, CACNG6, CACNG8, CALHM6, CALY, CAMSAP3, CAPN15, CARNS1, CASKIN1, CASKIN2, CAVIN3, CBLC, CBX4, CBX6, CBX7, CBY2, CCDC102A, CCDC117, CCDC166, CCDC184, CCDC185, CCDC3, CCDC61, CCDC71L, CCDC85B, CCDC85C, CCHCR1, CCM2L, CCNI2, CCNO, CCNP, CCR10, CCSAP, CD6, CD8A, CDC42EP5, CDC50B, CDH15, CDH22, CDK13, CDK2AP2, CDK5R2, CDKN1C, CDKN2A, CDKN2B, CDKN2D, CDSN, CDV3, CDX1, CEBPA, CEBPB, CEBPD, CEL, CELF6, CENPA, CENPV, CEP170B, CERS1, CFAP410, CFAP73, CFAP77, CFB, CFC1B, CFD, CGAS, CHADL, CHCHD10, CHKA, CHPF, CHRNA10, CHST13, CHSY3, CIC, CILP2, CIMAP1B, CITED4, CKAP4, CLASRP, CLDN23, CLDN5, CLDN9, CLEC11A, CLEC14A, CLEC2L, CLEC4G, CLIC1, CLIC3, CLIC6, CLK3, CLN5, CMPK2, CMTM3, CMTM4, CMTM6, CMTM7, CNN2, CNNM1, CNNM3, CNOT11, COA8, COL11A2, COL18A1, COL8A2, COMTD1, COPS9, COQ2, COQ4, COX11, COX18, COX5A, COX8C, CPE, CPEB2, CPOX, CRACDL, CRACR2B, CRAMP1, CRB2, CRCT1, CREBZF, CREG1, CREG2, CRH, CRIP2, CRLS1, CROCC, CRTAP, CST6, CSTB, CTDP1, CTF1, CTU1, CTXN1, CXCL14, CXCL2, CYBA, CYP1B1, CYP21A2, CYP26C1, CYP2W1, CYS1, CYSRT1, DACT2, DACT3, DAPK3, DAXX, DBP, DBX1, DBX2, DCAF10, DCXR, DDAH1, DDN, DDR1, DDX28, DDX39B, DDX51, DEDD2, DHH, DHRS13, DHX16, DIPK1C, DIPK2A, DLEU7, DLGAP3, DLL3, DMRT1, DMRT2, DMRTA1, DMRTA2, DMRTB1, DMWD, DNAAF2, DNAAF5, DNAJB6, DNAJC25, DNAJC25-GNG10, DND1, DNLZ, DNPH1, DOC2B, DOHH, DOK7, DPP7, DRD4, DTX1, DTYMK, DUSP1, DUSP15, DUSP2, DUSP23, DUSP28, DUSP5, DUSP6, DUSP8, DUT, DXO, DYNLT4, DYRK1B, E2F1, EBF4, EBPL, ECEL1, ECI1, EFCC1, EFHD1, EFNA2, EFS, EGFL8, EGLN1, EGR4, EHMT2, EID2, EID2B, EIF3B, EIF3F, EIF4E3, EIF4EBP1, EIF4EBP2, EIF4EBP3, ELANE, ELFN1, EMC10, EME2, EMILIN1, EMX1, EMX2, EN1, EN2, ENDOG, ENKD1, EOMES, EPDR1, EPM2A, EPOP, EPS8L1, ESPN, ESPNL, ETV2, EVA1B, EVX1, EVX2, EXOC3L4, EXOSC6, F2RL3, FA2H, FAAP100, FAAP20, FADD, FAM110A, FAM110C, FAM110D, FAM117B, FAM120AOS, FAM131C, FAM162B, FAM163B, FAM167B, FAM171A2, FAM174A, FAM174B, FAM174C, FAM181B, FAM20C, FAM219B, FAM222A, FAM229A, FAM241A, FAM43A, FAM43B, FAM53A, FAM89A, FAM89B, FAM8A1, FAM90A1, FBRS, FBRSL1, FBXL15, FBXL16, FBXL17, FBXL19, FBXL22, FBXL6, FBXL8, FBXO17, FBXO2, FBXO27, FBXO33, FBXO41, FBXO45, FBXO46, FBXW4, FCRLB, FDX1, FEM1A, FEV, FEZ2, FGF11, FGF19, FGF2, FGF20, FGF22, FGF3, FGF4, FGF8, FGFBP3, FIBCD1, FIGLA, FIGNL2, FIZ1, FJX1, FKBP1A, FKBPL, FKRP, FLOT1, FMN2, FMNL1, FOXA2, FOXB2, FOXC1, FOXC2, FOXD1, FOXD2, FOXD3, FOXE1, FOXE3, FOXF1, FOXF2, FOXH1, FOXI2, FOXI3, FOXJ1, FOXK2, FOXL1, FOXL2, FOXL2NB, FOXO1, FOXO3, FOXQ1, FRAT1, FRAT2, FRRS1L, FSCN1, FSCN2, FSTL3, FTCD, FTH1, FUT4, FXN, FZD5, FZD8, FZD9, G0S2, GABBR1, GADD45GIP1, GAL3ST2, GAL3ST3, GALR2, GALR3, GAMT, GAREM2, GAS1, GAS2L1, GATA4, GATA5, GATA6, GATAD1, GBX1, GBX2, GCSH, GDF1, GDF10, GDF11, GDF15, GDF6, GDF7, GFER, GFI1, GFRA4, GGACT, GGN, GHDC, GID4, GIMAP1, GIPC3, GJA3, GJC2, GJD3, GJD4, GLCCI1, GLI4, GLIS2, GLRX5, GLTPD2, GNAL, GNG10, GNL1, GP1BB, GP5, GP9, GPANK1, GPBAR1, GPC2, GPR135, GPR150, GPR153, GPR25, GPR26, GPR27, GPR6, GPR62, GPR78, GPR88, GPRIN1, GPSM3, GPX1, GPX4, GREM1, GRID2IP, GRIN2C, GRIN2D, GRIN3B, GRP, GRSF1, GSC, GSC2, GSG1L, GSX1, GSX2, GUCY2D, GXYLT2, H1-10, H1-8, H2AC25, H2AX, HABP4, HACD1, HACD2, HAGHL, HAND1, HAND2, HAPLN2, HAPLN4, HAS1, HBM, HBQ1, HBZ, HCN2, HCN4, HCRT, HDDC3, HDGFL1, HELZ2, HEPACAM, HES1, HES2, HES3, HES4, HES5, HES6, HES7, HGH1, HHIPL1, HIC1, HIC2, HLA-A, HLA-B, HLA-C, HLA-DMB, HLA-DOA, HLA-DQA1, HLA-DQA2, HLA-DQB1, HLA-DRB1, HLA-DRB5, HLA-E, HLA-F, HLA-G, HLX, HMGA2, HMX1, HMX2, HMX3, HNRNPAB, HNRNPL, HOMER3, HOXA10, HOXA13, HOXA3, HOXA4, HOXA9, HOXB2, HOXB4, HOXB5, HOXB6, HOXB7, HOXB9, HOXC12, HOXC13, HOXC5, HOXC9, HOXD1, HOXD11, HOXD12, HOXD13, HOXD8, HOXD9, HPDL, HPS6, HRK, HS3ST2, HS3ST3A1, HS3ST3B1, HS3ST4, HS3ST6, HSBP1L1, HSD11B2, HSF4, HSPA12B, HSPA1A, HSPA1B, HSPA1L, HSPB1, HSPB6, HSPBP1, HTR6, HTRA1, HTRA2, HTRA3, HTRA4, HUS1B, IBA57, ICAM5, ICMT, ID3, ID4, IDUA, IER2, IER3, IER5, IER5L, IFFO2, IFI6, IGFBP1, IGFBP2, IGFBP3, IGFBP4, IGFBP5, IGFBP6, IGFBP7, IGFBPL1, IGLL1, IL11, IL15RA, IL17B, IL17D, IL17RA, IL17RE, ILDR2, IMP3, INA, INAFM1, INAVA, INHBB, INO80B, INPP5E, INSL3, INSM1, INSM2, IQSEC1, IQSEC3, IRF2BP1, IRF2BP2, IRF2BPL, IRF7, IRGQ, IRS2, IRX1, IRX2, IRX3, IRX4, IRX5, ISCU, ITPK1, ITPKA, ITPRIPL2, JMJD4, JMJD8, JOSD2, JPH2, JPH4, JSRP1, JUN, JUNB, JUND, KANK3, KAZALD1, KBTBD11, KBTBD13, KCNA7, KCNC3, KCNG2, KCNG3, KCNH2, KCNJ9, KCNK12, KCNK13, KCNK15, KCNK3, KCNK4, KCNK7, KCNQ4, KCNS1, KCTD1, KCTD11, KCTD12, KCTD17, KCTD2, KCTD8, KDM6B, KHSRP, KIAA2013, KIF26A, KIFC1, KIFC2, KISS1, KISS1R, KL, KLF1, KLF13, KLF14, KLF16, KLF2, KLF4, KLHDC7B, KLHL21, KLHL26, KLHL35, KLRG2, KMT5C, KNDC1, KREMEN2, KRT10, KRT18, KRT8, KRTAP2-1, KRTAP2-2, KRTAP2-3, KRTAP2-4, L3HYPDH, LACTB, LAPTM4B, LBX1, LCE1D, LDLRAD2, LEFTY1, LEFTY2, LEMD2, LENG9, LFNG, LGALS3, LHX3, LIAT1, LIME1, LIN7B, LINGO3, LIPT2, LIX1L, LKAAEAR1, LMNB1, LMNTD2, LMO2, LMTK1, LMTK3, LONRF1, LONRF2, LOX, LOXL1, LPAR5, LRATD1, LRATD2, LRFN1, LRFN3, LRFN4, LRP11, LRP3, LRRC10B, LRRC14B, LRRC24, LRRC26, LRRC37A, LRRC47, LRRC58, LRRC73, LRRC75A, LRRC75B, LRRN4, LRRN4CL, LSM11, LST1, LTA, LTB4R, LTB4R2, LTBP3, LTBP4, LTC4S, LTK, LY6G6D, LY6G6F, LY6H, LYL1, LYSMD2, LZTS2, LZTS3, MAB21L4, MACROD1, MADCAM1, MAF, MAFA, MAFB, MAFF, MAGEL2, MAL2, MAMSTR, MANEAL, MAP1S, MAP3K10, MAP3K11, MAP6, MAP6D1, MAPK8IP1, MAPK8IP2, MAPT, MARCHF11, MARCHF9, MARCKS, MARCKSL1, MARVELD1, MAS1L, MATCAP1, MAZ, MBD2, MBLAC1, MCAT, MCL1, MCRIP2, MCUR1, MDC1, MDFIC, MDK, MEDAG, MEF2B, MEPCE, MESP1, MESP2, METRN, METTL24, MEX3A, MEX3C, MEX3D, MICA, MICB, MICU3, MIDN, MIEN1, MIF, MIMS2, MINDY2, MIXL1, MLXIPL, MLYCD, MMP21, MMP23B, MMP25, MN1, MNX1, MOSPD3, MPIG6B, MPLKIP, MPST, MPV17L, MPV17L2, MRGPRG, MROH6, MRPL34, MRPL41, MRPL57, MRPS18B, MRPS24, MRPS34, MSANTD1, MSANTD2, MSC, MSH5, MSI1, MSRB2, MSX1, MSX2, MTCH1, MTCL3, MTSS2, MTX1, MUC21, MXD3, MXRA7, MXRA8, MYADML2, MYCN, MYDGF, MYOD1, MYPOP, MZF1, MZT2B, NAA30, NACC2, NAGLU, NAGPA, NAGS, NANOS1, NAPRT, NAT14, NAT16, NATD1, NCCRP1, NCKAP5L, NCR3, NDN, NDUFAB1, NDUFAF8, NECAB3, NEFH, NELFE, NENF, NEU1, NEU4, NEURL1, NEURL1B, NEURL2, NEURL3, NEUROD2, NEUROG1, NEUROG2, NEUROG3, NFATC2IP, NFE2L3, NFKBIE, NFKBIL1, NGFR, NHERF1, NHERF2, NHLH1, NHLH2, NHLRC1, NICOL1, NKD1, NKD2, NKPD1, NKX1-2, NKX2-1, NKX2-3, NKX2-4, NKX2-5, NKX2-8, NKX3-1, NKX3-2, NKX6-1, NKX6-2, NLGN2, NLRP6, NME3, NMU, NOL3, NOL7, NOTCH3, NOTCH4, NOTO, NOVA2, NOXA1, NOXO1, NPAS1, NPB, NPBWR1, NPFFR1, NPHS2, NPR1, NPTX2, NPTXR, NPW, NR2F6, NR4A3, NRG2, NRGN, NRL, NRM, NRTN, NRXN2, NSMCE3, NSMCE4A, NSMF, NT5C, NT5M, NTF4, NTN1, NTN3, NTN5, NTSR2, NUDT19, NUDT8, NUMBL, NUPR2, NUS1, NXN, NXNL1, NXPH4, NYAP1, OAF, OBSL1, OCEL1, OLIG1, OLIG2, ONECUT3, OPA3, OPRD1, OR2B3, OR2J2, ORAI3, OSCAR, OSTM1, OTP, OTUD1, OTUD7A, OVCA2, OVOL2, OXCT2, OXLD1, OXT, P3H3, P3H4, P4HTM, PABPN1, PAGR1, PAK4, PANK1, PANX2, PAQR4, PARD6G, PAWR, PAX1, PAXX, PBX2, PCBD2, PCDH8, PCGF6, PCSK4, PCTP, PDCD2, PDCD7, PDE4A, PDF, PDX1, PDXP, PDZRN3, PEAK3, PERP, PEX26, PEX39, PFN3, PGAM5, PGBDF, PGLS, PGP, PGR, PGRMC2, PHETA1, PHGR1, PHLDA1, PHOSPHO1, PHOX2A, PI4K2A, PIANP, PIF1, PIK3R2, PIM3, PINK1, PITHD1, PITX3, PKD1, PKD2, PKDCC, PKN1, PKP3, PLAC9, PLCD3, PLCH2, PLD6, PLEC, PLEKHH3, PLEKHJ1, PLIN1, PLIN5, PLLP, PLPP6, PLPPR3, PLSCR3, PM20D2, PMAIP1, PNMA8B, PNMT, PNRC1, POFUT4, POMC, POU3F1, POU3F2, POU3F3, POU4F1, POU5F1B, PPCS, PPIF, PPM1J, PPM1N, PPP1R10, PPP1R11, PPP1R13L, PPP1R14A, PPP1R14B, PPP1R26, PPP1R35, PPP1R3D, PPP1R3G, PPP1R9B, PPT2, PPTC7, PRAM1, PRDM12, PRDM13, PRDM6, PRDM8, PRIMA1, PRKAR2B, PRLHR, PROB1, PROK2, PROSER2, PRPH, PRR12, PRR15, PRR18, PRR22, PRR23A, PRR23B, PRR23C, PRR3, PRR35, PRR5, PRR7, PRRC2A, PRRT3, PRRT4, PRRX2, PRSS22, PRSS33, PRSS36, PRSS41, PRSS57, PRXL2C, PSMB8, PSMD8, PSPN, PTF1A, PTGDR2, PTGER1, PTGES2, PTGIR, PTH2, PTPMT1, PTPN18, PTPRCAP, PTRH1, PTX3, PURA, PURB, PUSL1, PWWP2B, PXDC1, PXMP2, PYURF, RAB11FIP3, RAB11FIP5, RAB34, RADIL, RARA, RARRES1, RASAL3, RASIP1, RASL10A, RASSF1, RASSF10, RASSF5, RAVER1, RAX, RAX2, RBBP8NL, RBM15B, RBMXL2, RCC1L, RCCD1, RCOR1, RDH14, RELB, REPIN1, RETN, RETREG1, REX1BD, REXO1, RFNG, RFXAP, RGCC, RGL2, RGS11, RGS9BP, RHBDD3, RHOU, RIIAD1, RILP, RIMBP3B, RIMBP3C, RIN1, RING1, RIOX1, RIPPLY2, RMI2, RNF135, RNF149, RNF151, RNF166, RNF169, RNF187, RNF215, RNF222, RNF39, RNF5, RNPEP, RP9, RPIA, RPL13, RPP21, RPP25, RPRML, RPS18, RPS2, RRAD, RRAS, RTN1, RTN4R, RTN4RL2, RUNDC1, RXRB, S1PR3, S1PR4, S1PR5, SAC3D1, SACK1A, SACK1D, SACK1E, SACK1F, SACK1H, SALL3, SAMD1, SAMD11, SAMD14, SAMD5, SAP30, SAP30L, SAPCD1, SAPCD2, SARM1, SAXO5, SBK1, SBK2, SBNO2, SCAF1, SCAND1, SCARF1, SCARF2, SCNN1D, SCO2, SCRT1, SCRT2, SCT, SCX, SDF2L1, SDHAF1, SELENOM, SELENOO, SELENOV, SEMA3B, SEMA6B, SEMA6C, SEPHS2, SF3A2, SFPQ, SFRP5, SFT2D3, SGPP1, SH2B2, SH2B3, SH2D5, SH3BP1, SHANK1, SHANK3, SHB, SHC2, SHC3, SHH, SHISA2, SHISA7, SHROOM1, SIGLEC15, SIPA1, SIRT6, SIX3, SIX5, SKI, SKIC2, SKIDA1, SKOR1, SLBP, SLC10A4, SLC15A3, SLC15A4, SLC16A11, SLC16A8, SLC1A5, SLC22A3, SLC25A29, SLC27A3, SLC2A13, SLC2A4RG, SLC2A8, SLC33A2, SLC35E1, SLC39A3, SLC39A7, SLC44A4, SLC45A3, SLC48A1, SLC49A3, SLC66A3, SLC67A1, SLX1A, SLX1B, SMAD6, SMAD7, SMTNL2, SNAPC4, SNAPIN, SNORC, SNRNP70, SNRPB, SNTA1, SNTB2, SNX18, SNX20, SNX22, SOBP, SOCS1, SOCS7, SOD3, SOHLH1, SOST, SOWAHA, SOWAHB, SOWAHC, SOX1, SOX11, SOX12, SOX15, SOX17, SOX18, SOX2, SOX21, SOX4, SOX8, SP5, SP6, SP8, SP9, SPATA2L, SPC24, SPCS1, SPEG, SPINK2, SPNS2, SPON2, SPR, SPRED3, SPRN, SPRY4, SPSB4, SPTBN4, SRA1, SRCIN1, SRD5A1, SRF, SRRM3, SRSF8, SRXN1, SSBP4, SSC4D, SSPN, STK35, SYCE1L, SYCN, SYDE1, SYN2, SYNGR3, TACO1, TAF10, TAF4, TAF5, TAF6L, TAL1, TAMALIN, TAP2, TAPBP, TBC1D10C, TBC1D12, TBCB, TBKBP1, TBR1, TBX1, TBX2, TBX21, TBX3, TCF15, TCF19, TCFL5, TDRP, TEKT4, TEKTL1, TENT4B, TERF2IP, TERT, TFAP2E, TH, THAP8, THBD, THEM6, THOC3, TIGD5, TIMM29, TIMP4, TIPE1, TLCD2, TLCD3A, TLNRD1, TLX1, TLX2, TLX3, TM7SF2, TMEM102, TMEM121, TMEM121B, TMEM127, TMEM132A, TMEM132E, TMEM134, TMEM151A, TMEM151B, TMEM158, TMEM160, TMEM163, TMEM165, TMEM178A, TMEM181, TMEM198, TMEM200B, TMEM200C, TMEM235, TMEM259, TMEM278, TMEM42, TMEM52, TMEM64, TMEM65, TMEM80, TMEM88, TMUB1, TNF, TNFAIP2, TNFRSF11A, TNFRSF12A, TNFRSF13C, TNFRSF18, TNFRSF4, TNFRSF6B, TNFSF11, TNFSF12, TNFSF13, TNFSF9, TNIP2, TNK2, TNNI3, TNRC18, TNXB, TOMM20L, TOMM40, TONSL, TOP6BL, TOR3A, TOR4A, TP53I13, TP53INP2, TP53RK, TPGS1, TPRG1L, TPRN, TPSG1, TRADD, TRIB1, TRIL, TRIM10, TRIM11, TRIM14, TRIM26, TRIM27, TRIM39-RPP21, TRIM40, TRIM47, TRIM65, TRIM67, TRIM7, TRIM71, TRIM72, TRIP6, TRIR, TRNP1, TSC22D2, TSC22D4, TSEN54, TSLIG3C, TSPYL5, TSR3, TST, TTBK1, TTC19, TTC22, TTC36, TTC9, TTC9B, TTLL10, TTLL11, TTPA, TUBB, TUSC1, TUSC2, TWIST1, TYMP, TYMS, TYSND1, UAP1L1, UBALD1, UBALD2, UBAP1L, UBE2Q1, UBE2S, UBE2Z, UCN, UFSP1, UNC119, UNC119B, UNC93B1, UNCX, UPF3A, UQCRFS1, URAD, URGCP-MRPS24, USF2, USP42, UTF1, UTS2R, VARS1, VARS2, VASN, VASP, VAT1, VAX1, VAX2, VEGFA, VENTX, VGF, VGLL2, VHL, VKORC1, VMAC, VPS37B, VPS37D, VPS51, VPS52, VPS9D1, VSIG10L, VSIG8, VSTM2B, VSTM2L, VSX1, VWA1, VWA7, VWC2, WASHC1, WDR86, WEE1, WFDC1, WFIKKN1, WHAMM, WHR1, WIPF3, WNT10A, WNT6, WNT8B, WNT9B, WRNIP1, WT1, WTIP, XKR6, XKR7, XKR8, XPA, XXYLT1, YBX2, YBX3, YDJC, YJEFN3, YRDC, ZAR1, ZBED3, ZBTB12, ZBTB22, ZBTB47, ZBTB7A, ZC3H12D, ZC3HAV1L, ZCCHC2, ZCCHC24, ZCCHC3, ZDHHC14, ZDHHC18, ZDHHC24, ZFP36L2, ZFPM1, ZFTA, ZIC2, ZIC5, ZNF219, ZNF282, ZNF358, ZNF367, ZNF414, ZNF428, ZNF444, ZNF469, ZNF497, ZNF503, ZNF511, ZNF516, ZNF517, ZNF524, ZNF579, ZNF580, ZNF593, ZNF598, ZNF628, ZNF653, ZNF672, ZNF688, ZNF696, ZNF697, ZNF703, ZNF746, ZNF747, ZNF771, ZNF775, ZNF783, ZNF784, ZNF787, ZNF837, ZNF853, ZNHIT2, ZNRF1, ZNRF2, ZNRF3, ZSCAN10, ZXDC
